Gene lists read by software from the paper's tables and supplementary files (Rummagene). Names were converted to human gene symbols, whatever the organism studied; row order is not kept.

Genes (14): ACOT8 CTSA DNTTIP1 DOCK6 IRS1 KANK2 NEURL2 PLTP SCARB1 SNX21 TNNC2 WFDC13 WFDC3 ZNF335
Column: elife-58361.nxml--Gene_Symbol
Caption: evidence of variant-gene associations from Quantatitive Trait Locus (QTL) analyses in the GTEx project (**Appendix 4—table 3**)  Tissue-specific gene expressions associated with the 4 discovered genetic markers in the GTEx projectSCARB1DOCK6KANK2IRS1RP11-395N3.2RP11-395N3.1PLTPNEURL2CTSARP3-337O18.9WFDC3DNTTIP1SNX21WFDC13ZNF335ACOT8TNNC2

Paper: PMC8163505
